Paper: PMC13651055
Gene lists read by software from the paper's tables and supplementary files (Rummagene). Names were converted to human gene symbols, whatever the organism studied; row order is not kept.

Column: 12967_2026_8593_MOESM1_ESM.xlsx-Top50_Overlap-gene
Genes (459): GNG2, KCNJ8, HEXIM1, ABI3BP, NID2, CCNA2, EFNB1, RPL23A, PDGFRB, TTK, IL33R, CD200, ARHGDIB, ADAMTS6, FAM107A, KNL1, FGL2, STC1, ATP5MC2, EMP3, UBE2C, PPA1, ARL15, AKAP12, PIEZO2, FOLH1, KIFC1, MDK, PDCD4, ENPP4, LGMN, CDC20, TFF3, NUSAP1, EDN1, HLA-DPB1, SLC1A5, FRZB, NETO2, RNF144B, MCTP1, PLLP, NRP2, ATP5F1E, PDE2A, COL8A1, CRISPLD2, TLE1, CDC42EP4, PPP1R14A, BUB1B, ITGB5, COL21A1, MKI67, SLC14A1, GJA5, ARPC3, ITGB4, LZTS1, P2RY1, SRP14, SHROOM1, HLA-DPA1, MXD4, IL33, HSPA1A, FBLN5, COL15A1, RCOR1, MET, HLA-DQA1, EHD3, COL6A3, ACE, CENPF, CRHBP, TOP2A, S100A6, PCSK5, ACTA2, COL4A1, LMCD1, PLAT, VCAN, KIF15, RPLP0, KIF11, KIF23, PIK3C2B, TMTC2, HEYL, GMNN, SP100, HAPLN3, SCHIP1, TLL1, CST7, RPS4X, TGFBR3, IDO1, ST8SIA4, SERPING1, H2AX, SH3BGRL3, DIAPH3, LAMB1, PLK1, MRPL33, GUCY1A2, LTBP4, CLDN5, LRATD2, CCL5, RPL38, VAV3, ANGPTL2, HJURP, SPC25, IGF2, THY1, PDGFD, KIAA1217, RPL13A, SCIN, ABCC9, RPL28, AIF1L, CLU, BEX5, IGFBP3, MT1E, RPL12, DGKH, CD3E, PTGDS, NR2F2, RPL21, PLAU, OR51E1, GLUL, KCNJ2, IL32, OLFML2B, S100A4, HLA-DRB5, MLXIP, PTPRCAP, ANKH, IQGAP2, CEP55, ADGRG6, PXDN, LMOD1, NRIP2, DNASE1L3, CYBA, RALGAPA2, PDZD2, SEC11C, NPTX2, ALPL, SHCBP1, TROAP, HLA-DMB, GABRD, CNTN4, DNAJB1, EPHX1, FGF2, NUF2, RPL31, LY6E, TOMM7, ATP1A2, LTBP2, PKN3, THBS1, KCNK5, PCDH18, CDKN1C, IGFBP5, KDR, H1-5, SPAAR, AQP1, SLC45A4, DOK4, IL1R1, SERPINE1, RSPO3, LTC4S, CEBPB, MT-ND6, CRIP1, SOST, PDE5A, IL4R, VWA1, SLC38A11, ATOSA, FXYD2, MYO7B, SLC16A14, EBF2, HSPA2, IRAG1, FUT8, INHBB, HLA-DQB1, CALML4, HRC, PMP22, CRMP1, ANKS1A, CHRM3, MED13L, TMOD2, PLPP3, COX7C, FOXC1, GPM6A, CGNL1, NOTCH3, OAZ1, KIF18B, ANO1, CDC25C, MT1G, TNFRSF1A, COL3A1, MRAS, RPL41, ADM, MERTK, SCN4B, FCN3, HLX, SRGN, SEMA3G, SLC7A2, UQCRB, LAPTM5, EMCN, EDNRB, SMOC2, PLXDC1, HAPLN1, PDE1A, SERPINE2, DNAJC25-GNG10, PFN1, CXCR4, ASS1, MATN2, ATP2A3, ARHGAP4, MRC2, EDNRA, ARRDC2, THSD7A, SELP, INSR, PRMT2IP, KCTD12, TMEM273, SYNM, NEK2, PRX, TEK, TMC7, RPL36AL, CXCL12, SCGB3A1, FYN, ID4, SPOCK2, HSPA1B, GEM, LRRC32, HS3ST1, SIPA1L2, SEMA5A, ANXA3, CPXM2, PLA1A, KIF14, DEPTOR, KIF2C, SSUH2, LGALS3BP, KCNQ1, GADD45B, LGALS3, FAM171A1, CAMK2N1, CCNB2, PGM5, EGFL8, SNTB1, ATP1B2, CYP1B1, GYPC, ANGPT2, PLCB4, ASPM, MT1X, ASRGL1, CNN1, ICAM2, ITGA7, ACTN1, HLA-DMA, FOXM1, NOTCH4, ALDOA, MAFB, MCF2L, ATF3, REN, PDK4, DHRS7, FBLIM1, DEPP1, HMMR, MT1M, KIF20A, SERPINI1, JUP, TM4SF1, ELN, PI16, MYH11, SH3TC1, OCIAD2, PRDM1, CPNE5, ZNF385D, DOCK9, RPSA, GAPDH, RPL27, PIMREG, GALNT15, AURKB, SEMA3F, CDCA2, CD74, RBP5, UBA52, NNMT, COX4I2, HLA-DRA, HES4, SLIT3, RPS16, RASSF9, CEACAM1, HIGD1B, SGO1, USP13, PLIN2, MAP3K6, CFH, BTNL9, KLF12, CCL14, PPDPF, S100A10, CMKLR1, DENND3, MMRN1, COL1A2, CDCA3, TSPAN2, RARG, PDIA5, IVNS1ABP, CKAP2L, SPC24, FTH1, EPB41L3, LHX6, SLC6A6, KCNAB1, NPR3, CENPA, ANXA1, LRATD1, CA2, RPGR, ACKR1, ITGA2, TMA7, PBK, ADAMTSL2, GTSE1, SESN3, BDNF, ESM1, TPD52L1, TMEM88, ATP5MG, DIXDC1, EEF1B2, SULF1, UPP1, DLGAP5, ENPP2, MT2A, TPX2, SMTN, BUB1, PAMR1, SSTR2, RPL4, DUSP23, NOX4, LOXL2, ARL4A, ARHGEF7, RASL12, CD52, RCSD1, FTL, HLA-DRB1, ANLN, CCDC3, DPYSL3, FN1, KLHL23, SYNE1, NCOA7, DUSP11, DEPDC1, SLC3A2, RPS29, CCL4, PHC2, SOX18, MMP15, SYNJ2, PRCP, SAT1, SMIM3, CA8, CCN3, BIRC5, MAGI1, HES5, MPPED2, OST4, MIF, NKG7, SGK1, ALDH1A1, VCAM1, FBLN2, PTTG1, DISP1
